Paper: PMC9825106
Gene lists read by software from the paper's tables and supplementary files (Rummagene). Names were converted to human gene symbols, whatever the organism studied; row order is not kept.

Column: CTM2-13-e1172-s003.docx-2-Gene_Name
Caption: positive and second recovery stages, with the longest positive time of 132 days (Table **S1**)  Supporting Information  Click here for additional data file
Genes (227): H4C5, NRIP2, RPL36, RPL38, RPL35, MGAM, UPB1, SLFNL1, TNF, C19orf53, NFKBIA, COXFA4L3, EHD4, GBP5, MT-CO3, MXD1, PFDN4, ANGPT2, RPL12, ZNF503, SLC16A1, CCDC85C, ACSL1, ACOD1, GPR84, JSRP1, RPL17, UPK2, SLC26A1, C1orf122, GBP2, H1-2, EPOP, IL6, FAM184B, NFKBIZ, ERICH3, DUSP5, LINGO3, CCDC59, NDUFA6, ADPRH, HOOK2, GARIN4, ZNFX1, AHR, CD74, RPL36AL, SRI, MAK, GADD45B, RPL23, ENO3, COX8A, ZACN, RPL37, KCNJ15, CDC37, HERC5, SBDS, AK4, RSAD2, MSC, CD83, KIAA0319, PPP1R15A, THBS1, DDX21, GCH1, TRIB1, FEM1C, SIAH2, H1-4, GBP1, CCL4, CXCR2, ANXA2, NCR3LG1, SMS, PRDX5, CCL8, PLA1A, EDF1, CD82, LYVE1, ATN1, RPL27, H2BC15, A2M, WARS1, GALNT14, CD274, GARIN5A, PTMA, NOAZFP, TRAF3IP2, ATF4, PKD1, BCL2A1, RPL27A, IL1RAP, FARP1, H2AC21, CXCR1, SVBP, SIGLEC14, RANBP3L, CCL7, MIF, VNN2, C1orf167, BICRA, ID2, PHLDA1, H4C3, MXRA8, NOCT, COX6A1, NSA2, IRAK2, TNNT1, RPS18, RPL19, RPL35A, GK, DNAJA1, NDUFS5, IL1B, YBX1, SETD1B, SRP14, COX6B1, RPL23A, SEMA3B, RPS27, TNFSF10, FAU, CRTC1, TMEM120B, IFIH1, PRR12, CXCL9, MRNIP, IL27, RPL24, IFIT2, DNTTIP2, CXCL10, UBA52, H2BC12, TNFSF8, TPGS1, ATG10, EPHB1, RUMY2, RAMAC, HNRNPH2, ADGRG3, CDKN2B, MTLN, RPL41, RPL21, PTGER2, ZNF865, H2AC20, MANSC1, DGAT2, FCAR, SIGLEC5, IDO1, RPL6, IFIT3, GADD45A, HMGB2, DRAM1, RPS15A, RPF1, CARD16, SYF2, RPL22, H3C1, PIM1, TP53BP2, MME, TMEM217, RPL30, SNX32, CXCL11, RUMY1, RPS11, TRMT112, ATP5MG, SLC26A8, TUBB6, CBFA2T3, THAP2, TRIP10, PRR16, RIN2, FCGR3B, RPL32, RNF19B, UQCRB, PFDN5, TEX14, GAS2L3, BATF3, GRIN2C, SH3D19, ATP6V1G1, TNFRSF10C, ATP5ME, SAP18, BTNL8, PLIN4, TMA7, IFT57, BCL9L, ZNF628, H2AC15, H2AC8, RPS24, POLR2K, RPL11, RPL37A, ARMH2, RUMY4

Column: CTM2-13-e1172.nxml--Gene_name
Caption: the transition from LTPP to RP steady‐states, we screened out 38 potential therapeutic targets (**1**)  The 38 potential therapeutic targets for the treatment of LTPPsIL6CCL2CCL5CSF3MIFLTAWNT5AIL36GIL12BIFNGIL10IL12APLCB4RASD2MRASCD274PDCD1LG2TGFB2MAPK10ACVR2ALGALS3GNG11THBS1GNG5HLA‐GHAVCR2ATF4FOSBCL6BATFPRDM1STAT1HLA‐DPA1HLA‐DQA2HLA‐DRAHLA‐DRB1CD80FCER1G
Genes (33): PRDM1, STAT1, MAPK10, GNG11, THBS1, HAVCR2, MIF, IL12A, ATF4, PDCD1LG2, IL36G, CD274, PLCB4, LTA, CSF3, RASD2, IL6, MRAS, TGFB2, BATF, CD80, CCL5, ACVR2A, LGALS3, FCER1G, BCL6, IL10, IFNG, IL12B, CCL2, GNG5, FOS, WNT5A
